Paper: PMC11089172
Source: Rummagene, which extracts columns of genes from supplementary tables. Genes are given as human symbols even where the study used another organism, and not in the table's order.

Column: Table_1.xlsx-Table_S3-Table_S3_Candidate_Pleiotropic_Genes_Identified_by_MAGMA; Table_1.xlsx-Table_S3-Unnamed_1
Genes (40): ARL14EP, ATP1B1, BLTP3A, BMPR1B, CCDC170, CDC42, CLOCK, DCPH1, DNM3, EEFSEC, ETAA1, FGD6, FSHB, HMGA1, HSPG2, KDR, KRR1, METTL13, METTL18, MPPED2, NBPF3, NDUFA12, NME7, NR2C1, RAP1GAP, RGS17, RMND1, RPN1, RPS10, RUVBL1, SCYL3, SELL, SLC19A2, SMIM29, SRD5A3, SYNE1, SYT17, VEZT, ZBTB2, ZDHHC20

Column: Table_1.xlsx-Table_S5-Unnamed_5
Genes (9): BMPR1B, CCDC170, DNM3, EEFSEC, FSHB, KDR, SYNE1, VEZT, WNT4
